Paper: PMC4381104
Source: Rummagene, which extracts columns of genes from supplementary tables. Genes are given as human symbols even where the study used another organism, and not in the table's order.

Column: tpj201445a.nxml--Gene_symbol
Caption: To generate a score system for drug resistance (**Table 1**)  Coefficient and weight of each gene for 5-FU, oxaliplatin and SN38CLIC4CTHRC1COL3A1FERMT1IER5LIGFBP4FN3KASB2EGR2TRPM2Gene symbolFLT1CYP1B1KCNJ8AKT3STC1DOCK4LTBP1CD59RAB31SERPINH1MCAMSCFD2WDR77GLG1FERMT2RASSF8CHST14RAB3BPLAURAPOEVEGFALRRC36LDLREPYCRHOQNUAK2LOXDTYMKFTH1NUAK1TSPAN11AXIN2TCEAL3CCDC13C1orf151ANAPC5
Genes (46): AKT3, ANAPC5, APOE, ASB2, AXIN2, CCDC13, CD59, CHST14, CLIC4, COL3A1, CTHRC1, CYP1B1, DOCK4, DTYMK, EGR2, EPYC, FERMT1, FERMT2, FLT1, FN3K, FTH1, GLG1, IER5L, IGFBP4, KCNJ8, LDLR, LOX, LRRC36, LTBP1, MCAM, MICOS10, NUAK1, NUAK2, PLAUR, RAB31, RAB3B, RASSF8, RHOQ, SCFD2, SERPINH1, STC1, TCEAL3, TRPM2, TSPAN11, VEGFA, WDR77
